Paper: PMC10589643
Source: Rummagene, which extracts columns of genes from supplementary tables. Genes are given as human symbols even where the study used another organism, and not in the table's order.

Column: pnas.2305295120.sapp.pdf-2-Primers
Genes (5): CACNA1C SCN5A RYR2 LAMP1 KCNQ1

Column: pnas.2305295120.sd03.xlsx-Fig_3A-Unnamed_12; pnas.2305295120.sd03.xlsx-Fig_3B-Unnamed_12
Genes (5): RYR2 KCND2 KCNQ1 SCN5A CACNA1C
